Paper: PMC6354878
Source: Rummagene, which extracts columns of genes from supplementary tables. Genes are given as human symbols even where the study used another organism, and not in the table's order.

Column: AFHS1804-1292.nxml--Genes
Caption: the microarray results. The primer sequences of the twelve selected genes are shown in **Table S1**  The primer sequences of the selected genesGAPDHFZR1HDAC1GDF3FGF3IRF7DNMT1CSNK2A1SKP1RAP1BTCEB1FGF8TRIP12
Genes (13): CSNK2A1, HDAC1, ELOC, FGF8, IRF7, FZR1, RAP1B, GAPDH, DNMT1, FGF3, GDF3, TRIP12, SKP1
